Paper: PMC13640387
Source: Rummagene, which extracts columns of genes from supplementary tables. Genes are given as human symbols even where the study used another organism, and not in the table's order.

Column: v1.xml-Table_6-Gene
Genes (6): COL1A1, COL1A2, KRT1, KRT10, KRT14, KRT5
